Source: Rummagene, which extracts columns of genes from supplementary tables. Genes are given as human symbols even where the study used another organism, and not in the table's order.

Genes (41): STING1, BRAT1, RIF1, TONSL, RTN3, TRMT1, DNAAF5, FANCI, PGP, PRTN3, CENPF, MKI67, GOLGA2, CEP350, CD70, DLD, PSME1, TK1, LYZ, CHI3L1, ZMYM3, PSME2, GOLGB1, TYMS, IRF8, CDC20, COIL, VIM, SYNE3, SAMHD1, IPO4, ALDH1L2, TXNRD1, NCAPD3, AZU1, CTSG, FABP5, PSME3, ELANE, PCM1, DNM1L
Column: EOS-126-345.nxml--String_entry
Caption: proteomic analyses of cells treated for 6 and 16 h with either 0.3 or **2**  List of proteins found to be downregulated in THP‐1 cells exposed to triethylene glycol dimethacrylate (TEGDMA)ALDH1L2AZU1BRAT1CD70CDC20CENPFCEP350CHI3L1COILCTSGDLDDNAAF5DNM1LELANEFABP5FANCIGOLGA2GOLGB1IPO4IRF8LYZMKI67NCAPD3PCM1PGPPRTN3PSME1PSME2PSME3RIF1RTN3SAMHD1SYNE3TK1TMEM173TONSLTRMT1TXNRD1TYMSVIMZMYM3Total # proteins

Paper: PMC6585793
